Paper: PMC4805727
Source: Rummagene, which extracts columns of genes from supplementary tables. Genes are given as human symbols even where the study used another organism, and not in the table's order.

Column: 214_2016_1859_MOESM1_ESM.docx-0-Unnamed_0
Caption: Supplementary material 1 (DOCX 183 kb)
Genes (5): C2 C3 C4A C5 C6
